Gene lists read by software from the paper's tables and supplementary files (Rummagene). Names were converted to human gene symbols, whatever the organism studied; row order is not kept.

Genes (10): PRKCA AHCYL1 ITPR1 KCNJ15 SLC4A4 SLC4A9 SCNN1G ITPR2 ITPR3 TRPV6
Column: main.nxml-Table_1-Genes; main.nxml-Table_7-Unnamed_0; main.nxml-Table_8-Unnamed_0; main.nxml-Table_9-Unnamed_0; main.nxml-Table_10-Unnamed_0

Paper: PMC12857346
